Source: Rummagene, which extracts columns of genes from supplementary tables. Genes are given as human symbols even where the study used another organism, and not in the table's order.

Genes (69): UACA, GPER1, YWHAG, BCL2, BIRC3, PSMB6, USP25, PDK4, PSMC4, PLK1, NFKBIA, PTK2, BCL6, GSDMA, KDM5D, IFI27, SEPTIN4, NGF, ERP44, BACH2, DRD2, H2AC4, BAD, PPP3CC, PIK3CG, TNFRSF10A, MUC20, FOXO4, FOXO3, AVEN, ATRX, CFLAR, SLC16A4, SIRT3, NINJ1, CASP8, JUN, TFDP2, DFFB, IRGM, CRYBA1, PSMF1, PSMD8, GZMB, PANX1, HDAC2, KPNA1, TFAP2A, CUL4B, MCOLN1, BCL2L1, HDAC9, E2F1, KIF11, H1-1, TRAF2, IFIH1, PSMB5, PSMD2, GALNS, TNFSF13B, BCAP31, OTULIN, HTRA1, TFDP1, TRIM24, IRF9, CARD8, GLMN
Column: Table1.xlsx-Table_2-Table_S2_The_pyroptosis_apoptosis_and_necroptosis_gene_set_was_derived_by_integrating_pyroptosis_apoptosis_and_necroptosis_genes_from_Reactome_AmiGO_2_and_KEGG

Genes (13): GZMB, UACA, PDK4, HDAC9, HTRA1, DFFB, TNFSF13B, PSMB6, PSMB5, GAPDH, BACH2, CFLAR, IFIH1
Column: Table1.xlsx-Table_3-Table_S3_The_pyroptosis_apoptosis_and_necroptosis_gene_set_was_derived_by_integrating_pyroptosis_apoptosis_and_necroptosis_genes_from_Reactome_AmiGO_2_and_KEGG

Paper: PMC12640992
